Paper: PMC10193916
Source: Rummagene, which extracts columns of genes from supplementary tables. Genes are given as human symbols even where the study used another organism, and not in the table's order.

Column: KRNB_20_2213915.nxml--Regulator
Caption: the expression of the m7G modifier METTL1 and OS and disease-specific survival (DSS) [81]. **Table 1**  The main role of regulators of RNA modification related with prognosis of ovarian cancerMETTL3METTL14WTAPRMB15ZC3H13KIAA1429/VIRMAFTOALKBH5YTHDF1/3IGF2BP1/2HNPNPA2B1NSUN2YBX1TRMT6TRMT10CALKBH1/3YTHDF1/2METTL1
Genes (11): WTAP, YBX1, METTL3, FTO, TRMT10C, TRMT6, ZC3H13, ALKBH5, METTL14, NSUN2, METTL1
